Paper: PMC5491930
Gene lists read by software from the paper's tables and supplementary files (Rummagene). Names were converted to human gene symbols, whatever the organism studied; row order is not kept.

Column: fncel-11-00175.nxml--Targets
Caption: pluriotency, neuroectodermal differentiation, neuron-glial cell fate determination, synaptogenesis and so on (Roberts et al., 20**1**)  Cases of neurodegenerative diseases-associated lncRNAsHTTYet to be determinedTDP-43; FUS/TLSGDNFBACE1GPR51Rad18UBE2ASYNCRIPUchl1
Genes (6): GABBR2, HTT, BACE1, GDNF, UBE2A, SYNCRIP
